Gene lists read by software from the paper's tables and supplementary files (Rummagene). Names were converted to human gene symbols, whatever the organism studied; row order is not kept.

Genes (7): NF1, TP63, BRAF, TERT, TP53, PTEN, NRAS
Column: 12964_2024_1973_MOESM1_ESM.docx-0-Cell_line

Genes (8): TRIM22, TGFB1, IFI44, GAPDH, SERPINE1, PMEPA1, SMAD6, NOX4
Column: 12964_2024_1973_MOESM1_ESM.docx-1-Gene

Genes (7): SERPINE1, NOX4, IFI44, TGFB1, PMEPA1, TRIM22, SMAD6
Column: 12964_2024_1973_MOESM1_ESM.docx-2-Gene

Paper: PMC11658145
